Gene lists read by software from the paper's tables and supplementary files (Rummagene). Names were converted to human gene symbols, whatever the organism studied; row order is not kept.

Genes (7): CDCA2, CDCA3, CDCA4, CDCA5, CDCA7, CDCA8, GAPDH
Column: 41065_2025_415_MOESM1_ESM.pdf-0-Gene

Paper: PMC11924692
